Paper: PMC6372947
Gene lists read by software from the paper's tables and supplementary files (Rummagene). Names were converted to human gene symbols, whatever the organism studied; row order is not kept.

Column: mmc5.xlsx-7-Top_Globally_Dist_Genes-GeneName
Caption: 105 in great apes, and 79 across all of the represented primates (Figure S3, **Table S4**)  Table S4. Novel Cufflinks Predicted Transcripts Expression and Intron Boundary Conservation, TrEx Conservation Analysis and Week 2 Organoid Manually Curated Single-Cell RNA-Seq Clusters and Top Distinguishing Genes, Related to Figures 3 and 4
Genes (51): APOE CNTN2 DBX1 DCC DLK1 DPPA4 EMX2 EOMES FBLN1 FEZF2 FRZB GAP43 GPC3 HES3 HS3ST3A1 HSPB1 IGFBP5 KCNIP4 LHX1 LHX2 LHX9 LITAF MAB21L1 MACIR MGST1 NAV2 NEFM NEUROD1 NHLH1 NR2F1 NR2F2 NSG2 P2RX3 PDPN POU3F2 PRTG PTN PTX3 RSPO3 RUNX1T1 SEMA5B SFRP2 SIX3 ST18 TBR1 TFAP2A TPBG TPM1 WFDC2 ZIC1 ZIC4
